Paper: PMC9088131 (part 2 of 4)
Source: Rummagene, which extracts columns of genes from supplementary tables. Genes are given as human symbols even where the study used another organism, and not in the table's order.

Column: 13073_2022_1051_MOESM7_ESM.xlsx-NK_Tumor_vs_Dura-gene
Caption: [59], as well as cell motility genes SUSD3 and FGD3 [60, 61] (Additional file **7**)  Additional file 7: Dura and tumor immune cell DEGs
Genes (2038): LSM3, TXNDC17, RTF2, CD8A, COA5, LYPLA1, MRPS18B, PAXX, YJU2B, PPP1CA, TPGS1, GPI, GPR65, RPS6KB2, HSPA8, MTMR14, ZNF655, HNRNPLL, GMCL1, XRN2, EEF2, EIF2S2, LRRFIP1, TMEM147, PHF11, CHIC2, DUSP11, SFT2D1, RGS14, TAF1D, PSMC1, INSIG1, BLOC1S4, RPS19, GADD45B, RRP7A, RGS10, LEPROTL1, MAPRE1, TRAPPC3, PDK3, AGO2, ODC1, SDHD, ISCU, SH2D2A, TBC1D5, BORCS7, TPM4, MCRIP1, TUBA1B, GBP5, SELENOS, NUCB2, RPL18A, SRSF5, TAF15, POLR2K, HSPB1, JMJD6, USP15, NDE1, AREG, PPTC7, HILPDA, SEC13, DPYD, IRAK4, UQCR10, NDUFA2, UQCR11, PFDN2, RBM17, ITM2C, TMED4, ZNHIT1, JAML, WHRN, NAA16, ST3GAL4, OXNAD1, NDFIP1, STAT3, DHX15, IGF2R, SERINC1, NDUFS6, EIF1B, ACTN4, CCAR1, SAFB2, RPL29, PREB, FXR1, PDAP1, DYNLRB1, CDV3, GSTP1, RPL36, MYDGF, MMP24OS, APH1A, CACYBP, MAN1A2, R3HDM4, CLK3, RNF44, DPF2, FAM3C, MLLT6, KAT6A, MT-ND3, PLAC8, RRBP1, MOB3A, RICTOR, AKR1C3, KRT10, RAB1B, HSF1, CENPX, IRF3, NSMCE3, IER5, ECI2, NAP1L4, NDUFB7, ATP5PF, GNG2, PAK2, TSLIG1, SELENOH, DPM2, ITGAE, RPP21, MED4, EML4, CKS2, ANP32E, HSPD1, ANXA7, ARL5A, PCED1B, SF3A1, H1-4, TUBB4B, MFF, PUM2, PHF20, RPL11, YWHAZ, UFD1, ADAR, MAT2B, PIM1, SH3BGRL3, THOC2, OSBPL8, SRP14, NELFCD, CDC37, ELOF1, NKAP, SNRPB, NUCKS1, CIAO2A, TANK, YY1, ABTB1, ANAPC11, TMEM258, PREX1, C1D, SLC50A1, ZNF428, RPS28, SH3GLB1, EMC10, INPP5D, PDCD5, RPS24, YTHDC1, SYTL3, GNPTAB, CRLF3, DGKZ, PIH1D1, TIAL1, SON, HNRNPA2B1, MVD, SMARCE1, PTBP1, MSN, HSPA9, LSM10, CHORDC1, AKAP9, IFI16, SPPL2A, RSF1, SUPT16H, TMEM160, PHACTR4, CIAO2B, C9orf78, CCNL1, AUTS2, SLC44A2, STAT4, MNAT1, NT5C, RPL3, AURKAIP1, PCSK7, MRPL20, RPAP2, ANXA2R, PSMD8, EMC4, USB1, MYL12B, UBXN4, MIF4GD, PTPN4, MYH9, TAGLN2, LMAN1, IFITM3, JOSD1, AKR1B1, SERTAD1, TMED2, EPC1, RPS27, NDUFS8, RPS4Y1, PSMF1, RAB8A, FNDC3B, DOK2, SFMBT2, CARD19, HMG20B, DNAJB1, KDM5A, GOPC, GTF2F1, TBC1D10C, RNF167, TMEM208, UBE2I, ARHGAP45, UQCRQ, ATOX1, ZDHHC4, PCNP, MED10, MYCBP2, NSD1, RASSF7, SF3B2, RHOG, IFITM1, NIBAN1, PYHIN1, GPSM3, TSPYL2, ATP1B3, GZMM, FRYL, PSMB9, TNFRSF1A, FDFT1, GNA13, NDUFB9, GADD45GIP1, POLR2L, NBPF26, TXN2, CCT4, C1orf162, DAP3, GTF3C6, PIN1, SLC20A1, CD3E, FAM8A1, BET1L, POMP, HMGN3, HADHA, VHL, CCS, TMEM140, TMX1, NINJ1, CLEC2B, ZNF600, RANBP2, SASH3, CNOT7, TRPT1, POLR2J, ZFC3H1, AP2S1, OTUB1, GPR108, TXNDC12, SMC1A, GOLGB1, TMEM50A, NDUFB3, AKAP13, ST3GAL1, TMEM256, ESCO1, EMC6, CREBZF, RNF4, SP110, ANKRD37, RANBP1, FAM120AOS, ZBTB44, CLEC2D, PYCARD, ORAI1, WHAMM, SFPQ, EIF3A, PSMC3, RPS13, NDUFA3, SBNO1, NDUFA5, ARMCX3, MRPS5, ARL6IP4, CD69, MT-ND2, PIN4, NFE2L2, RPSA, C15orf61, SUN2, LRPAP1, NUBP2, LARP7, ACTR2, DNAJA2, CALM3, C19orf25, RPS6KA1, LSM6, HNRNPH3, GRSF1, XPA, IL2RB, SECISBP2, RIC8A, SGF29, MRPS6, PICALM, UQCC3, ATP5MK, MT2A, UFC1, CNPY3, NBEAL1, TMEM9B, STK4, REL, SAMHD1, UBE2L6, GIMAP1, KCNAB2, CENPC, CALM1, SEM1, TGFBR3, COPS5, INPP4A, CLINT1, CCDC59, CHD4, TFDP2, SORL1, COX16, PURA, TNKS2, NUDC, ATE1, C1orf21, MRFAP1, CEBPZOS, CPSF6, ZMYM2, POLR2I, CHCHD2, MICOS13, CWC25, RNF5, TARS3, TNIK, FBXL5, TMUB1, HEXA, ZCRB1, COX8A, PPIA, GNLY, PYURF, SH2D1B, TAX1BP1, EIF4G2, YWHAQ, VCP, CHST11, CDKN1A, MRPL36, CD52, SRSF9, APBB1IP, SMARCC1, LASP1, BAZ1B, NFKB1, RBX1, CDC26, COX7B, CD99, TMEM109, MAP7D1, KPNB1, HSP90AA1, MBNL1, TMEM141, MTSS1, PSMB1, MT-CO1, SPEN, GYG1, NFKBIZ, SMARCC2, PRMT9, SMIM29, SLAMF7, TBCA, INO80E, KCTD20, ZNF302, CNN2, TMBIM6, CMPK1, ATP2B4, MRPL52, HNRNPF, GGA2, CYB561D2, RPS20, IMP4, PTGER4, PSMC5, COX7A2, RNF145, LUC7L2, WNK1, LBH, TNIP1, DDIT4, NDUFAF8, ZFAND6, RFTN1, POLR2F, TRMT112, RABIF, GOLGA4, SLBP, IK, IRF8, LPCAT1, RANGRF, MCTP2, GABARAPL2, RAB4A, TGOLN2, ETF1, HINT1, RAB10, EVL, BABAM2, BRD7, BRWD1, LSM7, BRK1, JPT1, EPB41, SLFN5, SNRPN, ORMDL1, CCDC85B, EIF5, ZNF217, FLOT1, C14orf119, SSR3, FAM177A1, MYO1F, KLF3, BPTF, ATRAID, LY6E, ATP5PB, H2AC19, NOP58, PTPRC, CLPP, ZMYND11, C1QBP, SNF8, CHMP5, ITK, ACAP1, SYF2, TEX264, NENF, SNRPB2, TXNIP, NOSIP, KPNA4, SUCLG1, KLHDC2, LAMTOR1, ECH1, LMAN2, HERC2, SAR1A, H1-2, PFDN4, PKN1, ACP1, ASNSD1, PRNP, LSM4, ZDHHC20, AOAH, PIGC, MRPS12, SYNRG, EIF4G1, CUTC, EVI2B, MBD4, UFM1, SPG11, ZFP36L1, WIPF1, YTHDF2, ZNF267, FAM174C, SH2D1A, RAP1A, RNFT1, PSMB6, HUWE1, HLA-DQA1, BRAF, ATP2B1, METTL23, KMT2A, PFN1, UBC, NCOR1, SCAMP2, RPS5, TAF10, AP1S2, RALBP1, HMGN2, SAFB, RCSD1, RASAL3, EAPP, DPP7, GADD45A, PPM1K, TSSC4, U2SURP, B2M, SH3BGRL, TOMM20, DDX3Y, ARHGAP25, UQCRH, SOD2, TMEM14B, HINT2, ATP6V0E1, CCL4, EIF3I, DAD1, MRPL33, ILF3, GON4L, MPST, COPZ1, TIGIT, PRDX1, RPL39, FXYD5, BBX, MXD1, WDTC1, MEA1, RPL4, TWF2, MPPE1, SATB1, PRDX3, TSR2, TRANK1, HMOX1, TIMM17B, HNRNPAB, MTFP1, SCAND1, POLR2C, MSL3, EIF6, MGAT4A, DEK, C12orf75, HM13, RSL24D1, POLR3GL, ATG3, NME3, CEMIP2, MTHFS, PIM3, MYL12A, ATP5F1B, TMSB10, TNFRSF18, TMEM126B, RPS15A, COPB2, COX17, SCAMP3, FOSL2, POLE3, PLIN2, YPEL3, PRKX, BOD1L1, UFL1, RPL13, ASAH1, LNPEP, RBBP4, ACADM, ATF6B, ROMO1, ITM2B, JAK1, S1PR1, RPL28, STOM, DPY30, IFI27L2, PAIP2, SPAG7, HCLS1, PPP4R3A, G6PD, PNRC2, LYAR, ACIN1, MOB4, JUNB, FNIP1, HSPH1, PNKD, MYCBP, USF2, DERL1, CASP4, DRAP1, LYN, PIP4K2A, PARP1, ISY1, PPCS, IFRD1, SP140, FDPS, TMX4, SCP2, BCLAF1, HSD17B11, CDIPT, VMA21, HLA-B, SCYL1, HBP1, SNRPD3, GLTP, PTGDS, COMMD2, MRPS26, WDR1, ZFAND2A, CDC40, MT1X, DDX27, LCK, LYRM2, MACF1, CISD3, DUT, ABHD17A, CDK12, ARFRP1, FGFR1OP2, THOC7, OXLD1, BAG3, MPC2, FAAP20, GLUD1, BAZ1A, PRKAR1A, POM121C, SUDS3, ZNF430, HMGN4, TMBIM4, DDX17, RHOH, CZIB, FBXO9, PPP1R18, CTDSP2, RABGGTB, KLRF1, CHCHD5, ATP5F1C, SESN1, SRRM1, MTLN, DCTN2, CXCR3, DDX50, BEX2, NDUFA11, DIAPH1, DOCK8, UBE2D2, PSME4, ATXN7L3B, DHRS3, ARL6IP6, HP1BP3, SLC25A11, KXD1, MPC1, MAP3K8, TTC1, RMND5A, CTCF, ADPGK, PTP4A1, PTRHD1, SLC66A3, NDUFV1, C1GALT1, BTN3A1, JTB, CMIP, ARHGDIB, RBM3, ARF1, MRPL28, TGFB1, SNRPG, NFKBIA, HLA-DPA1, POLR1H, UBE2F, WDR37, NPC2, NDUFC1, MRPS34, CCPG1, GALNT2, CREM, MED30, GET3, BZW1, ADGRG1, PNP, PSMA6, PPP1R11, CHLSN, ARPC1B, PSMD4, ELF2, DNAJB6, ITM2A, DGKD, MRPL57, PDCD6IP, EIF1AX, TAF7, IRAG2, CST7, AHI1, ZC3HAV1, TRIM44, PHB1, TSEN54, XCL2, NGRN, ARRDC1, SUPT5H, GPATCH8, DCK, DDT, FAU, HACD4, KGD4, THAP7, EEF1D, TALDO1, COX6B1, SSH2, ROCK1, WSB1, RAN, NHERF1, STMP1, BNIP3L, OPTN, TPM3, SMDT1, BLOC1S2, AP2M1, FGD3, SETX, EWSR1, SPCS2, PPP1R15A, REEP5, MCUB, ATP5MC3, CAMTA1, RELA, FDX1, URM1, KRCC1, ATG12, SNX1, TSC22D3, NDUFB6, SPG7, SUMO1, RTF1, EMB, VPS26C, UBL3, MTRFR, RPL10, PRMT2, MRPL10, OVCA2, PDE6D, FCGR3A, SLC5A3, RPS27A, BAD, GLUL, SPN, WAPL, GZMH, XBP1, TMED5, NDUFS2, NACA, PDE4D, ATP5MJ, IGFLR1, H2AZ1, CALM2, PTPN7, PSAP, ZBTB38, EIF2A, CUEDC2, PFDN5, OGT, TSEN15, GOLPH3, ATP5PD, KLHL28, PBXIP1, HCST, CTSD, MTIF3, RCN2, DBI, SNX5, EIF2AK1, BAX, SIAH2, CNOT2, ETHE1, NFU1, TRAPPC5, SNW1, PRF1, H2AC6, SHISA5, PDE3B, PHF5A, TNRC6B, USP22, SMAP1, CKLF, SERINC3, TSG101, UCP2, PSMA4, PRPF3, C6orf62, RNF213, RHOF, CEP57, SSNA1, TMEM50B, CD83, APPL1, GAPDH, IL10RA, NMRK1, UPF3B, LCP2, H1-3, RGS2, LYSMD2, RPL15, RASA2, COMMD8, RPS29, STK17A, UBN1, SIPA1, HNRNPK, ELOVL5, CCL3, GNB1, TGIF1, PPP4C, LRP10, RPL18, CCNG1, CDK2AP2, PIGT, RELB, TRIAP1, RPS16, BLTP1, ELF1, MRPS21, EIF4A2, NUTF2, MICOS10, METTL5, LSM2, MT-ATP8, NDUFAB1, WAC, EEF1B2, PIK3AP1, MIER1, NABP2, PHF12, NLRC3, ODF2L, FIBP, OGA, CLTB, AAK1, PGM1, YIPF3, ARHGAP30, LAMP1, WDR45, S100A11, TBCB, LAGE3, RPL24, HECTD1, PDIA6, LSM5, MBNL2, TSPO, MLEC, MECP2, PTPN2, RPL32, TMEM59, HSPA1A, HMGB1, CHD3, ABHD2, GLIPR1, CAPZA2, RPL31, GNPTG, CAPRIN1, DDX39A, NEMF, MMADHC, THRAP3, PCMTD1, CCDC12, ELL2, HOPX, SNRPC, CPD, SETD2, PLEKHM1, NBR1, SMCHD1, IMPDH2, DUSP2, CYRIB, HSPA6, DENND4C, CRY1, RAC1, VEZF1, PKM, CXCR4, WASF2, SLC25A36, SELENOW, RPL8, PDXDC1, LAMTOR5, XRCC5, PSMD7, TC2N, MAP4K5, CALR, DTNBP1, SF3A3, LPIN2, NAA38, PRELID1, CD63, HSPA5, IFNG, MPHOSPH8, CNPPD1, ANXA2, EGLN2, ZNF644, TTC17, TPR, SF3A2, PSMB10, ETS1, SYNE2, NDUFB4, RPS8, DENND2D, TBPL1, ANKRD10, IQGAP2, PCM1, STK10, TOP1, VAMP8, CSTB, HOXB2, MIA2, OAZ1, SNAPIN, H2AC25, PHYKPL, RPS21, RAB8B, TRPC4AP, RABAC1, CD46, CCDC124, CXXC5, NECAP2, RNF125, MRPL43, PRPF38B, GPAA1, ALOX5AP, TAMALIN, ADSS2, AIMP1, DHPS, GCC2, CYBA, COX6C, PTPN12, PSMB3, MTG1, CORO1A, ZNHIT3, THYN1, COPE, EIF3L, RNPEPL1, CCNDBP1, MT-ND5, SMIM26, SUPT20H, WDR54, ZNF32, RPL7L1, AMZ2, VAMP2, PBRM1, TRA2B, SLC38A1, SF1, FKBP8, GIMAP6, NME2, FAM53B, DUSP23, RALGAPA1, HIPK2, MRPS15, MRPL11, PPM1B, DEF6, ETNK1, ACYP2, EHMT1, TMEM134, RB1, EMC3, GTF2I, IL27RA, CNBP, GRK2, ABHD14B, NUMA1, SAT2, MEAF6, PMAIP1, RBM4, SMIM19, HSPE1, ATF4, RPN1, RAB5B, HSP90AB1, TIMM13, DIP2A, NEDD8, CD58, RBM5, SDF2, PPIB, ATP5ME, SIGIRR, CCL5, ARAP2, CELF2, TAGAP, FAM32A, NPC1, ICAM3, TMEM35B, CCT6A, RPL26, RPLP0, NELFE, CLIC3, DYNC1H1, SEMA4D, EEF1A1, ADK, HAX1, GYPC, ADAM10, HSPA4, CSK, CLTC, ATP6V1F, TXN, CBLB, HTATSF1, GNAS, OCIAD1, MESD, BATF, FERMT3, MBP, LAMTOR4, ZNF800, LRIF1, NAXE, UBL5, TUBGCP2, DENR, MIF, TMEM87A, SIKE1, RPL9, RPL14, PRPF40A, PPP1R12A, CUTA, DDX46, ZBTB1, MFNG, MRPS7, MORF4L1, MAZ, MRPS18C, SRSF11, CCDC69, NR4A2, DNAJC8, CDKN2D, METAP2, ELOB, NUDT22, RPS25, CLCN3, EID1, PPIG, TRAPPC2L, MTDH, AHNAK, PCGF5, SF3B6, ICE1, RNH1, HSBP1, OSTF1, TUBA4A, CALCOCO1, RPL5, MTPN, LPXN, LBR, SECISBP2L, TRAF3IP3, CERK, ZSWIM7, RNF13, LAT2, IP6K2, STAT6, PAGR1, CARD8, C11orf58, DCAF5, SMARCA2, ARL16, TOX4, STMN1, APOBEC3G, ITGAL, SLC2A3, NSFL1C, HNRNPDL, RPS27L, PRP4K, GBP2, UBE2S, IRF2, MYL6, YIPF4, N4BP2L1, MADD, PSMD6, RIPOR2, VPS36, THAP11, METTL26, FGFBP2, ZNF24, HMGB2, IKZF3, YME1L1, HPS3, PHF1, SUMO2, DDOST, ING4, FLYWCH2, RPL17, LYPLA2, AFTPH, TAF12, CMC2, ATRX, PLEKHA1, MANF, SS18L2, RNPS1, CCDC174, SEC11A, KIF2A, DNAJB4, MT-CYB, EHD1, TMEM216, CD2, PRRC2A, PPIE, RPL7, UBE2B, CHURC1, ABCF1, POP7, MAGOH, TNFSF12, PDCD10, IER3IP1, NPAT, DUSP1, MAF1, RAB14, FLOT2, EIF4EBP1, B3GAT3, TENT5A, ATP6V1G1, CEBPB, PSMB7, POLD4, SAT1, AP3S1, SNX6, SCAF11, TASOR, GFOD1, CPNE3, MOB1A, UBE2E3, FYB1, NDUFAF3, ANAPC16, RPS12, TAPBP, AMD1, UBAC2, SNX17, ZC3H18, SEPHS2, SLTM, RESF1, UPF2, TMEM243, STX8, ARHGAP15, MAPK1IP1L, CHD2, CCT7, PLEKHJ1, NR1D2, FYN, HIF1A, GSDMD, MINDY2, UPF3A, COQ10B, DPM3, SUMF2, NEU1, HIKESHI, ARID1A, CCNH, LIMD2, FCMR, DARS1, MRFAP1L1, AATF, GSTK1, CHCHD7, AK6, UNC119, ZEB2, CDC42SE2, NDUFB1, MYBL1, KDELR2, EDF1, EIF5A, SEC11C, VPS4B, UTRN, ARHGEF1, GNAI2, CMC1, DGUOK, SRI, FUNDC2, FNTA, UBE2V2, WBP2, RIPK2, COX14, CXorf38, RPA3, DYNLL1, CNIH1, ERCC5, SSR1, SHARPIN, RPL10A, SETD5, TPI1, MTHFD2, VDAC2, MORC3, NDUFS7, COX5B, MRPL55, ADAM8, CHMP4A, IL16, NCBP2AS2, SPON2, C1orf174, STK38, PITHD1, ZNF106, PRDX2, ERICH1, SRP19, DNAJC15, EIF4A1, TIMP1, PLP2, LSM1, RASA3, RPA2, POLR1D, RNF168, DGCR6L, PSMB2, NHP2, ERP29, PNISR, SLC38A2, SMIM7, JUN, NCKAP1L, EIF1, AFF4, ZNRD2, ALDOA, ARL2BP, ADRM1, APEX1, GIT2, PTK2B, CCDC25, TRAM1, RPS3A, ZFR, USP28, PSMC6, SAMD3, CTDSP1, HCFC1R1, SQSTM1, RHOBTB3, RBL2, VPS26B, TPST2, NR1H2, RPL12, TADA3, AP2A1, PPP3CC, HNRNPM, FEZ1, SYTL2, IFITM2, SF3B1, ZCCHC17, CLNS1A, ITGB1, SMIM14, TCEA1, ARF5, CHMP3, SDHAF1, RAB27A, PSMA5, SLC25A38, PTPRE, CRIP1, RAB11B, PTGER2, NOB1, PTPRCAP, EMP3, CHD1, RGS19, SELENOF, PDCD6, SMIM12, NDUFV2, CIAO1, EIF3E, CBX3, ZBTB20, MT-CO3, PRDX5, DDAH2, CCDC82, RNF181, NDUFA12, REX1BD, ISG20, RBCK1, HDDC2, EIF5B, ANTKMT, TSTD1, NR4A1, DNAJA1, ATP5MF, REST, GMFG, LONP2, TMEM123, STOML2, NFKB2, PSMA7, FBXW11, MAP2K2, RPL19, ATP5F1A, ADD1, SPTAN1, SPATA13, SDF2L1, NCBP3, PHF3, ERH, GHITM, H2AJ, BTG3, KTN1, CCM2, DNAJB14, PGK1, USP4, BSG, YBX1, PDCD4, MTERF4, H2BC18, UBB, ANXA1, ACTR3, ACTB, TIPARP, BHLHE40, SEC14L1, MYLIP, PDCL3, PSTPIP1, COPA, PRKDC, PGLS, CNOT1, WDR83OS, ISG15, TMCO1, PHPT1, MT-ND4L, STUB1, ARPP19, S1PR4, SERP1, XPC, M6PR, SSBP1, BAZ2A, SIVA1, LAMTOR2, PRPF6, GLS, KRAS, VDAC3, CLDND1, SREK1IP1, SHOC2, CD74, ERVK3-1, ITGB1BP1, PET100, MLF2, HNRNPH1, VDAC1, CDKN2AIP, NLRP1, ZNF22, NR3C1, RTN3, NPRL2, FKBP1A, RAB5C, SFXN1, SHFL, ARFGAP2, RPL6, VPS13C, MRPL51, RPS9, TRAPPC10, GCHFR, RPS18, YWHAB, NDUFA6, ZBTB7A, POLR2E, ZRANB2, SNRPE, ZBTB16, ARHGAP9, PLEK, DNAJB9, DYNLT1, MAPK1, GNG5, ZNF331, GOLGA7, MZT2A, PIK3CD, RPS19BP1, PPM1G, CCND2, NKG7, DDIT3, GABARAP, CREBRF, EZR, IFNGR1, RAP1B, CCDC88C, SUPV3L1, ADH5, SF3B5, RER1, SLIRP, TIMM8B, TBCC, PLAAT3, C18orf32, DCAF11, RECQL, MT-CO2, DAZAP2, RPL7A, MGAT1, TOMM5, PRRC2B, CDC42, THEMIS2, PSIP1, CLK4, BIRC2, TMEM179B, ATP5MC1, ACAP2, RHOB, NOP10, SNRPA, ANAPC5, KRTCAP2, SEC62, ARID5A, COPS6, ZNF431, PHF14, ERAP2, FBXW5, CFDP1, DNMT1, RSBN1L, TPP1, ANP32B, RPS23, JAGN1, NECAP1, RPL22L1, COPS2, OCIAD2, EFR3A, NDUFA13, APMAP, USP47, NUCLEOLIN, BUD31, SAP18, AASDHPPT, ELP5, CARD16, ABCB1, TAF11, SNRNP200, SYNGR2, CAMLG, PSENEN, NAA50, MCL1, SLC75A1, TZMP1, WDR33, RBM6, FAM204A, SENP6, PUF60, TRAPPC1, COMT, RPS6, SRP9, BFAR, SELENOT, TAP1, RAMP1, HNRNPC, RPL37A, ZNF638, STAG2, GPBP1L1, MPG, HDAC1, SLA2, ST13, NRBP1, STARD7, MRGBP, BIN2, GLIPR2, SHKBP1, ABI3, PRR13, MGST3, PRDM1, SLC25A39, MIS18BP1, HTATIP2, MAD2L2, TERF2IP, PLEKHF1, PPP1R2, NDUFB10, LITAF, VPS28, NOL7, C19orf53, COXFA4, CFLAR, ATF1, C11orf98, SMAP2, VPS51, CEP350, TUFM, VPS37B, TRAPPC6B, CHST12, UBL7, CLK1, VMA22, SDF4, CD164, NCK1, UBE2J1, MAFF, MRPL16, RO60, PTPRJ, TSC22D4, POLR2G, STX10, BAG1, KDM5B, ARPC3, CCDC107, ECHS1, SSU72, RAB9A, ACTG1, BLOC1S1, MPLKIP, BCAP31, SSB, SNAP23, TLN1, GSTM2, OTULIN, POLR2B, RPL37, RACK1, GIMAP7, TMED9, BDP1, PPP6R1, BTN3A2, RAD23A, GLOD4, COX6A1, MRPL34, HSPA1B, CD47, ARPC5, PEBP1, PQBP1, LSP1, SURF1, UBE2L3, ATG4B, TMEM219, IRF1, IFT25, PDCD7, SAMD9, ERN1, GZMA, AKNA, IMP3, FIS1, USP16, TNFAIP3, KLF2, MT-ND6, SRSF2, VAMP5, RPL35A, RPL22, RPS2, RNF166, NDUFA1, UQCRC1, FKBP2, SDHC, SYNE1, PSMA3, CCNT1, GIMAP4, DNAJC19, IL32, RGS1, ZFAND2B, PSMD11, NPM1, RBBP7, HPS1, ERLEC1, OFD1, STAM, KLHDC3, H3-3A, CD37, WBP11, CCL4L2, ATP8A1, MICU2, TYROBP, SKP1, HLA-DPB1, ABT1, COX7A2L, WAS, PNPLA2, PSMB8, IDS, FOS, BRD2, DAXX, MRPL41, PA2G4, SLC25A5, KLRG1, REXO2, YES1, UBE2J2, GLO1, FOXN3, PRKACB, HAGH, ARL6IP1, SMNDC1, RBMS1, CEBPZ, MAPRE2, RNASEH2C, EIF3F, VIM, TP53I13, DDX18, RBM25, WBP1, EIF4E2, CARHSP1, MAGED2, APRT, BIN1, SLA, OS9, PTPN1, CD55, SEC61B, CHMP2A, PTP4A2, AAMP, SNRPD1, PILRB, JMJD1C, RAB11A, MIDN, PCBP1, PLAAT4, ANKRD12, NAALADL1, PDE7A, ILK, CEBPD, TRA2A, NDUFC2, COPS9, H1-10, TMEM165, MT-ATP6, SCNM1, ATP6V0D1, TINF2, CARD11, NUB1, SAP30BP, KLF13, DECR1, ATP5IF1, MT-ND1, TCF25, ZMAT2, NIPBL, ATF7IP, ABRACL, UBE2N, BEX4, CCDC28A, N4BP2L2, SUGT1, RPS7, SMC3, CTSW, ARLN, CYTIP, ID2, GIMAP2, ZC3H13, RAB7A, ZNF706, SPSB3, TUSC2, SPCS1, PSME2, NFATC3, XRCC6, RPL34, PCID2, CHST2, NAA10, C12orf57, TMF1, ATM, RPL35, PRKCH, CYFIP2, IST1, USP34, BANF1, SRPK2, GTF2A2, AKIRIN1, RB1CC1, STK17B, PPP1R7, WDR82, CLTA, ISCA1, TMEM230, LGALS1, CPNE1, ANKRD49, RETREG3, PRMT1, BRD4, AHSA1, TUBA1A, ITSN2, ARPC4, CCND3, SRSF8, CIRSR, DDX5, DNTTIP2, EMD, NDUFB2, KLF6, ATXN2L, MLX, RPS15, NCOA7, TMEM248, SELENOK, CYBC1, PNRC1, LAT, CWC15, AKR7A2, RPL27, COA3, HERC1, VPS29

Column: 13073_2022_1051_MOESM2_ESM.xlsx-Dura_DC_PC-PC_Genes
Caption: was averaged within each cluster and scaled and the results were hierarchically clustered using heatmap**2**  Additional file 2: Analysis of principal component genes of different cell types in dura and tumor samples and associated gene ontology biological pathways
Genes (84): HLA-DRB5, MYO1G, ARC, TIMP1, CTSL, RIPK2, CCL4L2, MEI1, RAC2, EGR2, HSPA5, SLCO4A1, LSP1, CXCL3, IFI30, EREG, HLA-DPA1, CCL3L1, PFKFB3, CXCL8, FSCN1, CCL2, TXN, HLA-DRA, IL7R, CCL3, RAMP1, SELENOP, TSC22D3, CST7, FABP5, MATK, MANF, DUSP2, CXCL16, MMP9, TNFSF13B, CTSB, PHLDA1, CST3, CD86, BCL2A1, CD52, OASL, LGALS9, MET, DSE, LGALS3, CD93, TBC1D4, EIF4EBP1, PILRA, HILPDA, HLA-DRB1, RGCC, ACTG1, IRAK2, CCR7, PLA2G7, CCL4, MS4A4A, ANPEP, ANKRD37, CD14, SOD2, IL1B, GPAT3, HSP90B1, CCL22, TNFRSF1B, SLC2A3, BASP1, FOSL1, CRIP1, FTH1, FOS, FCER1G, MXD1, CD74, SDF2L1, CREG1, CXCL2, HERPUD1, TRAF1

Column: 13073_2022_1051_MOESM2_ESM.xlsx-Dura_DC_PC-GO_BP_Response_to_interferon-gamma
Genes (6): CD74, HLA-DRB5, HLA-DPA1, ACTG1, HLA-DRB1, HLA-DRA

Column: 13073_2022_1051_MOESM2_ESM.xlsx-Dura_DC_PC-GO_BP_Cellular_response_to_cytokine_stimulus
Genes (24): RAMP1, MXD1, LSP1, CD74, ACTG1, TXN, HLA-DRB5, FSCN1, TIMP1, EREG, IL7R, CCR7, FABP5, HLA-DRA, CRIP1, TBC1D4, HLA-DPA1, CD86, MYO1G, TNFSF13B, CST7, BASP1, HLA-DRB1, CCL22

Column: 13073_2022_1051_MOESM2_ESM.xlsx-Dura_DC_PC-GO_BP_Cellular_response_to_interleukin-1
Genes (13): BCL2A1, DUSP2, CCL4, TRAF1, FOSL1, OASL, CCL2, IL1B, IRAK2, CCL3, CCL4L2, ARC, CCL3L1

Column: 13073_2022_1051_MOESM2_ESM.xlsx-Dura_DC_PC-GO_BP_positive_regulation_of_cell_population_proliferation
Genes (9): TSC22D3, SLC2A3, HILPDA, FOS, ANKRD37, CST3, CD52, RAC2, RIPK2

Column: 13073_2022_1051_MOESM2_ESM.xlsx-Dura_DC_PC-GO_BP_neutrophil_chemotaxis
Genes (8): LGALS3, GPAT3, PHLDA1, EGR2, CXCL2, SOD2, DSE, CXCL8

Column: 13073_2022_1051_MOESM2_ESM.xlsx-Dura_DC_PC-GO_BP_Response_to_topologically_incorrect_protein
Genes (10): HSP90B1, HERPUD1, MATK, EIF4EBP1, SDF2L1, SELENOP, HSPA5, MS4A4A, MANF, LGALS9

Column: 13073_2022_1051_MOESM2_ESM.xlsx-Dura_DC_PC-GO_BP_Myeloid_cell_activation_involved_in_immune_response
Genes (20): CTSL, CXCL16, CREG1, SLCO4A1, RGCC, MET, TNFRSF1B, CD93, IFI30, CTSB, MMP9, PFKFB3, CD14, CXCL3, PLA2G7, FTH1, FCER1G, ANPEP, PILRA, MEI1

Column: 13073_2022_1051_MOESM2_ESM.xlsx-Dura_Fibro_PC-PC_genes
Genes (191): CFH, ZFP36, NTRK2, CXCL8, HLA-DPA1, LUM, TIMP1, SFRP2, KCNN4, SMOC1, SLPI, OSGIN1, CCDC85B, COL3A1, OMD, BEX3, CST3, CD55, NBL1, PTGDS, CCDC80, LIMA1, APOE, HMGA1, RRAD, TLCD3A, EBNA1BP2, IL6, HBEGF, TNFRSF12A, SPOCD1, FBLN1, ITM2C, TOMM40, BTG2, IRAK2, SLC47A1, KLF10, SSTR2, NOP16, SPARC, IER3, RBP4, GAL, VIM, CCN2, FTH1, ADAM12, EPS8, COL6A1, ADM, DNAJB1, LOC102724594, COL1A1, GCLM, HTRA1, TSC22D1, FAM110B, AGPAT5, RHOF, ANXA2, GADD45B, COL4A2, FOS, DNASE1L3, THBS1, HMOX1, SAT1, CDC42EP3, BGN, PHGDH, COL8A1, SLC9B2, LEPR, CD93, HLA-DPB1, HLA-DQA1, MMP2, SERPING1, KCNMA1, HLA-DRB1, THSD4, GJB2, ADAMTS1, C19orf33, COL1A2, MFAP4, IFITM1, TWIST1, PGM3, MFSD2A, MFAP5, SERPINE2, CILP2, CYGB, GADD45G, CTNNAL1, CSPG4, NME1, CXCL3, CHRDL1, TFPI, COL6A3, ID3, HLA-DRA, CLU, HLA-DMA, CD74, HLA-DRB5, SPINT2, HSPA1B, PCOLCE, CYP1B1, SFRP1, HSPA1A, GLUL, APOD, EFEMP1, FGF7, CD9, BAG3, ADAMTSL2, TRAF1, PTGS2, HERPUD1, DSP, SRM, PGD, BICC1, PTP4A1, EDIL3, SLC4A4, SLC26A2, FST, FOSB, FTL, PCOLCE2, GEM, IGFBP7, CXCL1, NGF, CRYAB, FN1, S100A16, GADD45A, HLA-DQB1, LIF, HMGA2, CCL2, CCND1, TNC, SERPINF1, CFB, DCN, MYC, FBXO2, SGCA, IGFBP2, GPAT3, CLEC3B, BCL3, S100A6, MGP, FOSL1, ASPN, UBC, LAMC2, COL4A1, PSAT1, ALDH1A2, ITGA2, TNFAIP6, ID1, GAS1, JUNB, KRT18, TXNRD1, RSPO3, CRABP1, S1PR3, PDGFD, BACH2, SLC7A2, RGS16, ESYT3, TXN, ECRG4, CXCL2, PRELP, NFKBIZ, FGL2

Column: 13073_2022_1051_MOESM2_ESM.xlsx-Dura_Fibro_PC-GO_BP_regulation_of_cell_population_proliferation_Ex_CD55_HMOX1_FOSL1_regulation_of_DNA_binding_Ex_LIF_NME1_TXN
Genes (44): TRAF1, NOP16, IL6, GCLM, CXCL1, PSAT1, LOC102724594, MFSD2A, FTH1, SAT1, CD55, GPAT3, PGD, PTP4A1, FOSL1, TNFRSF12A, LIF, TNFAIP6, CTNNAL1, TWIST1, CCND1, HMOX1, AGPAT5, CD93, NME1, CXCL8, PGM3, TOMM40, CCDC80, SLC7A2, TXN, ITGA2, SRM, GAS1, EBNA1BP2, IRAK2, TXNRD1, TLCD3A, SLC9B2, HMGA1, S100A16, OSGIN1, CYP1B1, SERPINE2

Column: 13073_2022_1051_MOESM2_ESM.xlsx-Dura_Fibro_PC-GO_BP_negative_regulation_of_apoptotic_process_Ex_MYC_CCL2_FN1
Genes (14): BAG3, CCL2, HBEGF, GADD45A, CXCL3, BCL3, MYC, GEM, IER3, FST, CRYAB, CXCL2, FN1, VIM

Column: 13073_2022_1051_MOESM2_ESM.xlsx-Dura_Fibro_PC-GO_BP_no_associated_pathway
Genes (16): CSPG4, ESYT3, PHGDH, CCDC85B, BICC1, GAL, NBL1, ADAM12, FAM110B, RHOF, NGF, LAMC2, BACH2, IGFBP2, PCOLCE2, KCNN4

Column: 13073_2022_1051_MOESM2_ESM.xlsx-Dura_Fibro_PC-GO_BP_extracellular_matrix_oragnization_Ex_COL3A1_TIMP1_SPARC
Genes (17): COL3A1, TIMP1, IFITM1, APOD, FTL, ANXA2, COL6A1, S100A6, FGF7, CD9, CFH, COL6A3, EDIL3, SPARC, TNC, CDC42EP3, LUM

Column: 13073_2022_1051_MOESM2_ESM.xlsx-Dura_Fibro_PC-GO_BP_Regulation_of_cell_death_ID1_THBS1_FOS_cellular_response_to_TGFB_stimulus_ID1_UBC_COL1A1
Genes (28): BTG2, UBC, HERPUD1, ZFP36, ADAMTS1, GLUL, NFKBIZ, COL8A1, HSPA1A, COL1A2, FOSB, RGS16, LIMA1, TSC22D1, ID1, THBS1, JUNB, COL1A1, HSPA1B, DNAJB1, ID3, GADD45B, FOS, ADM, KLF10, RRAD, GADD45G, CCN2

Column: 13073_2022_1051_MOESM2_ESM.xlsx-Dura_Fibro_PC-GO_BP_no_associated_pathway_1
Genes (13): APOE, ALDH1A2, SSTR2, HMGA2, SGCA, GJB2, KCNMA1, SPOCD1, DSP, KRT18, SMOC1, ITM2C, C19orf33

Column: 13073_2022_1051_MOESM2_ESM.xlsx-Dura_Fibro_PC-GO_BP_extracellular_matrix_organization_Ex_MFAP5_MMP2_DCN
Genes (25): MGP, OMD, CST3, IGFBP7, CILP2, MFAP5, PRELP, RBP4, PTGDS, MFAP4, PCOLCE, CD74, FBXO2, SERPINF1, MMP2, CHRDL1, ADAMTSL2, RSPO3, HTRA1, ASPN, DCN, SERPING1, FBLN1, ECRG4, BGN

Column: 13073_2022_1051_MOESM2_ESM.xlsx-Dura_Fibro_PC-GO_BP_MHC_class_II_Ex_HLA-DRA_HLA-DMA_HLA-DQA1
Genes (8): HLA-DMA, HLA-DRB5, HLA-DPB1, HLA-DPA1, HLA-DQB1, HLA-DRB1, HLA-DRA, HLA-DQA1

Column: 13073_2022_1051_MOESM2_ESM.xlsx-Dura_Fibro_PC-GO_BP_Proteolysis_Ex_CFB_CLU_FGL2
Genes (10): LEPR, NTRK2, SPINT2, CLU, SFRP2, SLPI, CFB, FGL2, BEX3, SFRP1

Column: 13073_2022_1051_MOESM2_ESM.xlsx-Dura_Endo_PC-PC_genes
Genes (189): IGFBP3, TMSB10, PLXDC2, IVNS1ABP, SELE, ACTG1, DNASE1L3, OCIAD2, CLU, ICAM2, CXCL8, FOS, FABP5, PXDN, CDC42EP2, COL15A1, LDHA, AKR1C3, NEURL1B, C1orf21, SERPINE1, CYP1A1, MEDAG, ADIRF, RASD1, S100A10, TNFRSF12A, RAMP3, ADAMTS9, CEBPD, BMX, SPARCL1, EDN1, TUBB6, CCN1, BMP2, SYNPO, LAMA4, MCTP1, HSP90AB1, CRTAC1, RHOB, ADAMTS1, FAM241A, CLEC2B, EGR1, FOSB, INHBB, JUNB, CST3, POSTN, AKR1C2, HILPDA, GJA4, FAM110D, CRIP1, SPARC, SLC2A3, CCDC85B, MYADM, ASS1, THBS1, HLA-DRB5, CD55, HSPA8, IGFBP4, LOC102724594, SYNJ2, GADD45A, EFNB2, DUSP5, GIMAP4, HEY1, VWA1, TSHZ2, PPP1R14B, RGCC, SULF1, RND3, ENPP2, RND1, APLNR, EIF2B2, PPP1R14A, CCL14, S100A6, HLA-DPA1, NQO1, IFITM3, ITGA6, NHERF2, NNMT, TGM2, MAFF, FAM124A, RAMP2, ID3, HS3ST1, KLF2, EDIL3, SLC16A3, HMOX1, CPM, SLC45A4, PLVAP, TSC22D3, BRI3, CXCL12, SAT1, HSPA1A, CDKN1A, MALL, NID2, FTH1, CD59, PLAC9, TNFSF10, CAV1, STC2, ITGA2, DUSP6, HSPB1, SMAD3, ZNF385D, SRGN, HYAL2, ESAM, ADM, F2RL3, PGF, FBLN2, STC1, AKAP12, TAMALIN, PPA1, PTGS2, TM4SF1, CLDN5, MCAM, CTSB, NRP2, NME1, ATOH8, SGK1, CD200, UPP1, IL32, CAPN2, DEPP1, VIM, EBNA1BP2, BCL3, ESM1, MGP, ACTB, ID1, TXNRD1, SMAD6, TXN, TMEM100, GSN, MMP1, EDNRB, HSPH1, HSP90AA1, IGFBP7, PLAT, TSPAN14, CYP1B1, TFPI, PRCP, PIM3, SLC7A11, LDLR, PMP22, SLCO2A1, MT2A, FBLN5, CCND1, HLA-DRB1, ICAM1, CLEC3B, CD9, CALD1, RBP7, FLT1, CAV2, HECW2, ABCG2

Column: 13073_2022_1051_MOESM2_ESM.xlsx-Dura_Endo_PC-GO_BP_response_to_oxidative_stress_Ex_TXNRD1_THBS1_LDHA_response_to_abiotic_stimulus_Ex_PMP22_SYNPO_TXN
Genes (54): ACTG1, CDC42EP2, LDHA, PPP1R14B, SYNJ2, C1orf21, S100A6, AKR1C3, APLNR, MYADM, CD200, FTH1, HSPA8, HMOX1, PGF, HS3ST1, CYP1A1, PLXDC2, GIMAP4, LAMA4, HSP90AB1, CTSB, MALL, PXDN, THBS1, TM4SF1, CYP1B1, FABP5, ADAMTS9, TUBB6, NME1, NQO1, CD59, AKR1C2, OCIAD2, PMP22, TXN, ACTB, ZNF385D, SLC16A3, TSPAN14, EIF2B2, ITGA2, CLEC2B, MCTP1, SLC7A11, TXNRD1, UPP1, CD55, MMP1, MCAM, SYNPO, EBNA1BP2, RND3

Column: 13073_2022_1051_MOESM2_ESM.xlsx-Dura_Endo_PC-GO_BP_cellular_response_to_TGFB_stimulus_Ex_ID1_CLDN5_SMAD3
Genes (32): NID2, BRI3, NNMT, SMAD6, NEURL1B, CAV2, ID3, IL32, CAPN2, BMP2, ID1, PIM3, TFPI, TSHZ2, CXCL8, LOC102724594, CLDN5, FAM241A, SGK1, F2RL3, ATOH8, SMAD3, CXCL12, TNFRSF12A, PPA1, CST3, FAM110D, DUSP6, CCND1, EDN1, ADAMTS1, HECW2

Column: 13073_2022_1051_MOESM2_ESM.xlsx-Dura_Endo_PC-GO_BP_response_to_oxygen_levels_Ex_CDKN1A_HILPDA_STC1_response_to_lipid_Ex_SELE_STC2_SERPINE1
Genes (25): SRGN, CDKN1A, MT2A, SAT1, DUSP5, BCL3, ADM, TGM2, STC2, ICAM1, IGFBP3, ENPP2, MAFF, AKAP12, GADD45A, HILPDA, GJA4, DEPP1, MEDAG, CCN1, SELE, IVNS1ABP, SERPINE1, STC1, ESM1
